Paper: PMC1309619
Gene lists read by software from the paper's tables and supplementary files (Rummagene). Names were converted to human gene symbols, whatever the organism studied; row order is not kept.

Column: 1743-7075-2-29.nxml--Type_2_diabetes
Caption: The search of human genetic factor(s) that predispose to type **2**  Mendelian causes of type 2 diabetes and obesityMutationsABCG8CAPN10GCGRGCKKCNJ11PPARGHNF4AHNF1ASLC2A1INSINSRMitochondrial genomeObesityDiabetesMc4rObesePCSK1PomcSLC6A14
Genes (13): ABCG8, GCK, PPARG, PCSK1, SLC2A1, GCGR, INS, SLC6A14, INSR, HNF1A, HNF4A, CAPN10, KCNJ11
